Paper: PMC5486002
Source: Rummagene, which extracts columns of genes from supplementary tables. Genes are given as human symbols even where the study used another organism, and not in the table's order.

Column: ijms-18-01179.nxml--Readers
Caption: cellular transformation and/or tumourigenesis, and therefore are key players of carcinogenic mechanism of action. **Table 4**  Study examples demonstrating that modulating the expression of DNA methylation “readers”, “writers”, or “editors/erasers” leads to adverse oncogenic events in human cellsDNMTsMeCP2MBD1DNMT1DNMT3BUHRF1TET1 and its target HOXA gene clusterTET1TET1, 2, and 3.SETDB1SETDB2BAZ2A
Genes (8): BAZ2B BAZ2A MBD1 SETDB2 MBD6 MBD2 MBD5 MBD3

Column: ijms-18-01179.nxml--Epigenetic_Target
Genes (8): BAZ2A SETDB2 DNMT1 UHRF1 SETDB1 MBD1 TET1 DNMT3B
